Paper: PMC9515614
Source: Rummagene, which extracts columns of genes from supplementary tables. Genes are given as human symbols even where the study used another organism, and not in the table's order.

Column: fmicb-13-979087.nxml--Gene
Caption: synthesized from a company (Sangon Biotech, Shanghai, China), and primer sequences are described in **Table 1**  Primer listsGAPDHβ-actinCCL2CCL5CCL7CXCL10CCL3CDH1CDH2EGFFGF2BDNFSOX2TLR4IGF1DLG4COL1A1FYNCXCR4WNT5AIL-1β
Genes (19): BDNF, CCL2, CCL3, CCL5, CCL7, CDH1, CDH2, COL1A1, CXCL10, CXCR4, DLG4, EGF, FGF2, FYN, GAPDH, IGF1, SOX2, TLR4, WNT5A
